Paper: PMC8474272
Gene lists read by software from the paper's tables and supplementary files (Rummagene). Names were converted to human gene symbols, whatever the organism studied; row order is not kept.

Column: mmc1.docx-0-Gene
Caption: Supplementary Table 1
Genes (5): APC, CDH1, MET, STK11, TP53
